Paper: PMC6113334
Gene lists read by software from the paper's tables and supplementary files (Rummagene). Names were converted to human gene symbols, whatever the organism studied; row order is not kept.

Column: 41419_2018_878_MOESM1_ESM.xlsx-Supplemental_Table_1-Unnamed_1
Caption: Hippo pathway activation depends on the LATS kinase activity that needs phosphorylation of Threonine **1**  Supplemental Table 1
Genes (1425): A4GALT, AAK1, ABAT, ABCA1, ABHD15, ABHD17C, ABHD2, ABHD5, ABHD6, ABL1, ABL2, ABR, ACAP1, ACBD7, ACLY, ACTBL2, ACTC1, ACVR1, ADAM10, ADAM19, ADAM8, ADAMTS1, ADAMTS3, ADAMTS5, ADAMTS6, ADAMTSL1, ADGRB3, ADGRG1, ADGRG6, ADM, ADORA1, ADRB2, AEN, AFAP1, AFAP1L1, AFF1, AGPAT4, AHDC1, AHNAK2, AIRIM, AJUBA, AKNA, AKR1C3, ALAD, ALPK2, AMACR, AMD1, AMER1, AMH, AMIGO2, AMMECR1, AMOT, AMOTL2, AMPD3, ANGPTL2, ANGPTL4, ANKRD1, ANKRD13C, ANKRD33B, ANKRD34B, ANKRD50, ANO2, ANTXR2, ANXA8, ANXA8L1, AOPEP, AP1M2, APBA1, APBB1IP, APCDD1L, APOBEC3G, APOL1, APOL3, APOL6, APOLD1, APPL2, ARHGAP18, ARHGAP23, ARHGAP26, ARHGAP29, ARHGAP40, ARHGEF10L, ARHGEF16, ARHGEF17, ARHGEF28, ARHGEF3, ARHGEF37, ARHGEF40, ARID4A, ARID5A, ARID5B, ARK2N, ARL4A, ARL4C, ARL4D, ARL6IP5, ARMCX1, ARRB1, ARRDC2, ARRDC3, ARSI, ARSJ, ARSL, ASAP1, ASAP3, ASB1, ASB2, ASH1L, ASPHD2, ATF3, ATOH8, ATOSA, ATP10A, ATP13A3, ATP2B4, ATP8B1, ATP8B3, AXL, B3GALT6, B3GNT2, B3GNT5, B3GNT7, BAHCC1, BAIAP2, BAMBI, BBC3, BBS10, BCAR3, BCL2, BCL2L1, BCL2L11, BCL3, BCL9, BCOR, BCORL1, BDNF, BHLHE40, BICC1, BICDL1, BIRC3, BMAL1, BMF, BMP4, BMPR1A, BNC1, BOK, BRIX1, BST1, BTF3L4, BTG1, BTG2, BTN3A2, BYSL, C11orf68, C16orf46, C1GALT1, C1QL1, C1QTNF1, C1orf198, C21orf91, C2CD3, C6orf58, C8orf58, CA2, CABIN1, CACNB3, CALM2, CAMK2B, CAMKK1, CAMSAP3, CAPRIN2, CARHSP1, CASP3, CASP7, CASTOR2, CAV1, CAVIN2, CBFA2T2, CBLN2, CBR3, CBX2, CBX4, CBX8, CCBE1, CCDC117, CCDC80, CCDC85C, CCDC86, CCDC9B, CCL2, CCN1, CCN2, CCND1, CCNH, CCNJL, CCSER2, CD200, CD274, CD40, CD55, CD58, CD82, CD83, CDC25A, CDC42EP1, CDC42EP3, CDC42EP4, CDCP1, CDH11, CDK15, CDK6, CDKN1A, CDKN1B, CDKN1C, CDR2, CDR2L, CDV3, CEBPB, CEMIP2, CENPT, CFLAR, CGB5, CGN, CHAC1, CHCHD4, CHD4, CHIC2, CHML, CHMP6, CHORDC1, CHST14, CIC, CILK1, CISH, CITED2, CLCF1, CLDN1, CLDN14, CLDN2, CLDN4, CLIP2, CLIP4, CLSTN3, CMKLR2, CNIH3, CNN3, CNNM2, CNNM4, CNOT12, CNTN1, CNTNAP1, COA7, COL11A1, COL5A2, COL6A1, COL7A1, COL8A1, COLGALT2, CORO1A, CORO1C, CORO2B, CPA4, CPEB1, CPEB2, CPED1, CPSF1, CRIM1, CRISPLD1, CRMP1, CRY1, CRY2, CSF1, CSF2, CSPG4, CST6, CTIF, CTPS1, CTSK, CUL4B, CX3CL1, CXCL1, CXCL10, CXCL8, CXXC5, CYBRD1, CYP1B1, CYP24A1, CYP2S1, CYTH3, DAB2, DAB2IP, DACT1, DAGLA, DAP, DAPK1, DCAF12L1, DCAF4, DCDC2, DCLK2, DCLRE1B, DDAH1, DDAH2, DDIT4, DDX10, DDX18, DDX21, DDX3Y, DDX47, DDX60L, DEK, DENND2A, DEPDC7, DEPP1, DGKE, DGKH, DGKI, DHCR24, DHDH, DHX33, DIRAS2, DIS3L, DIXDC1, DKC1, DKK1, DLC1, DLG3, DLX1, DLX2, DMD, DMRTA1, DNAJB2, DNAJB5, DNAJB6, DNAJC22, DNAJC6, DNMBP, DNMT3B, DOK1, DOK7, DPH2, DPP4, DPYSL2, DSC2, DSEL, DUSP1, DUSP10, DUSP14, DUSP6, DYRK1B, DYRK2, E2F2, E2F7, E2F8, EDN1, EDN2, EDNRA, EEIG1, EEIG2, EFEMP1, EFNA1, EFNB1, EGR1, EIF2AK4, EIF5A2, ELF1, ELF3, ELFN2, ELL2, ENC1, ENTPD4, ENTPD7, EPAS1, EPB41L3, EPG5, EPHA2, EPHA4, EPHA5, EPHB4, EPHX1, EPOR, EPPK1, ERBIN, ERF, ERRFI1, ESF1, ETS1, ETS2, ETV1, EVA1A, EVA1B, EVC, EVPL, EXT1, EZR, F2R, F2RL1, F2RL2, F3, FAM107B, FAM117B, FAM161A, FAM167A, FAM171A2, FAM20C, FAM47E, FAS, FAT1, FAT4, FAXC, FBXL5, FBXL7, FBXO44, FBXO6, FEM1A, FGB, FGF1, FGF2, FGF5, FGFR3, FGFRL1, FHDC1, FHIP1A, FHIP2A, FHL2, FHOD1, FIGN, FJX1, FLG, FLRT2, FMN2, FMNL3, FNDC3B, FOSL1, FOXC2, FOXD1, FOXE1, FOXL1, FOXN3, FRMD4B, FRMD6, FSTL3, FXR2, FXYD2, FXYD5, FZD2, FZD5, FZD7, G0S2, GAB1, GABARAPL1, GADD45A, GADD45B, GALNT3, GALNTL6, GAR1, GBP1, GBX2, GCNT1, GCNT3, GDF15, GDF5, GDF6, GDNF, GDPD3, GEM, GEMIN4, GEMIN5, GFOD1, GFRA1, GJA1, GJB2, GLCCI1, GLI3, GLIS3, GLS, GNG11, GNG2, GNL3, GOPC, GPATCH4, GPR137C, GPR161, GPR176, GPR45, GPR68, GPRC5C, GPRIN1, GPRIN2, GRAMD2B, GRB7, GREB1L, GRHL1, GRIN2D, GRK5, GRPEL1, GRWD1, GTF2F2, GTF2IRD1, GTPBP4, GUCY1A1, GUCY1B1, H1-0, HABP4, HAPLN1, HAS2, HAS3, HAVCR2, HBEGF, HCN2, HDAC11, HDAC4, HDAC5, HDAC9, HDHD3, HDX, HELZ2, HERPUD1, HES1, HES6, HEXIM1, HEXIM2, HIC1, HIF1A, HIP1, HIVEP1, HK2, HMGCR, HMOX1, HNF1B, HNRNPAB, HOMER2, HOXA5, HOXB4, HOXB8, HOXC4, HPCAL1, HPS5, HRCT1, HRH1, HS3ST3A1, HSPA12A, HSPA1A, HSPA1B, ICOSLG, ID1, ID3, ID4, IER3, IER5, IER5L, IFFO2, IFI16, IFIT3, IFNLR1, IFRD2, IGDCC4, IGFBP3, IGFBP5, IGFN1, IGSF3, IL11, IL12A, IL1R1, IL27RA, IL4R, IL6, IL6R, IL7R, IMPA2, INAFM2, INAVA, INHBA, INKA1, INPP4B, INSIG1, INTS6L, IPO7, IQCJ, IRAK2, IRF1, IRF2, IRF2BP2, IRF2BPL, IRF6, IRF9, IRS1, IRS2, ISL1, ITGA2, ITGA5, ITGB8, ITPKA, ITPRIP, IVNS1ABP, JADE1, JADE2, JAG1, JAG2, JARID2, JPH1, JPH2, JUNB, JUND, JUP, KANK2, KAZN, KBTBD11, KCNA7, KCND1, KCNH1, KCNK2, KCNK6, KCNN4, KCNS3, KCTD21, KDM1B, KDM2B, KDM3A, KDM6B, KIAA0408, KIAA0930, KIAA1217, KIAA1671, KICS2, KIF12, KIF21B, KIF23, KIF26B, KIF3C, KIFC3, KISS1, KITLG, KLF10, KLF12, KLF16, KLF2, KLF3, KLF5, KLF9, KLHDC8B, KLHL17, KLHL21, KLHL25, KLHL29, KRT34, KRT7, KRT80, KRTAP2-1, KRTAP2-3, KYNU, LACTB, LACTB2, LAMB3, LARP1B, LATS2, LAYN, LBH, LDAF1, LDLRAP1, LETM2, LGALSL, LGR4, LIF, LIMA1, LIMCH1, LIMD2, LIMK1, LIMK2, LMBR1L, LMCD1, LNPEP, LOC389831, LOC728743, LPAR1, LPAR2, LPAR5, LPIN1, LRATD2, LRP1, LRRC37A3, LRRK2, LRRN4, LSM14A, LTV1, LUM, LYAR, LYPD6, LYPD6B, LZTS1, LZTS3, MACIR, MAFF, MAFK, MAK16, MAL2, MALL, MALT1, MAML2, MAN1A1, MANBA, MAP1B, MAP3K1, MAP3K20, MAP3K4, MAP3K7CL, MAP7D3, MAPK8, MARCHF4, MARCKS, MARS2, MAST3, MAST4, MB21D2, MBLAC2, MBNL2, MBOAT1, MCTP1, MDGA1, MED20, MEF2C, MEGF9, MEIS2, METTL23, MFAP2, MFAP3L, MGARP, MICALL2, MID1, MIEF2, MIMS1, MINDY2, MITF, MKNK2, MLKL, MLPH, MMP14, MMP2, MMP24, MOB3A, MOB3C, MOK, MPLKIP, MRM1, MSC, MSX1, MTCL1, MTMR10, MTMR11, MTSS1, MXD1, MYBL1, MYC, MYLIP, MYORG, MYRF, NABP1, NAGS, NALCN, NARS2, NAT9, NAV1, NAV3, NCEH1, NCOA3, NCOA6, NCOA7, NDRG1, NDRG4, NDST1, NECTIN1, NEDD4, NEDD4L, NEDD9, NEFL, NET1, NEXN, NF2, NFIB, NFIL3, NFKBIA, NGF, NHSL1, NINJ1, NIP7, NIPAL3, NKRF, NKX2-4, NLE1, NMRK1, NNMT, NOB1, NOC3L, NOCT, NOG, NOL6, NOLC1, NOP16, NOP2, NOTCH1, NOXO1, NPFFR2, NPR2, NPR3, NRG1, NRGN, NRIP1, NRP2, NSUN2, NTF3, NTN4, NUAK1, NUAK2, NUDCD1, NUDT6, NUP35, NUPR1, NUS1, NXN, NXNL2, NXT1, OAF, OASL, OGFRL1, OLFML2A, OPHN1, OR2W3, OSBPL5, OSBPL7, OSGIN1, OTUB2, OTUD1, OTX1, OXTR, P2RY11, P2RY6, P3H2, P4HA2, PADI1, PAK1, PAK1IP1, PALM2AKAP2, PALS1, PAQR8, PAQR9, PAWR, PAX6, PAX8, PCDH10, PCDH20, PCDH7, PCMTD1, PCNX4, PCOLCE, PDCD1LG2, PDE1C, PDGFA, PDGFB, PDGFC, PDLIM2, PDP1, PDP2, PDZD2, PDZRN3, PEG10, PELI1, PEX11A, PFKFB4, PGAP1, PGBD1, PGM2L1, PGRMC2, PHF21A, PHLDA1, PHLDA3, PHLDB2, PIK3IP1, PIK3R3, PILRA, PIM3, PIP5K1A, PIP5K1C, PITPNM2, PITPNM3, PITX2, PKIA, PKP1, PKP2, PKP3, PKP4, PLAC8, PLAG1, PLAU, PLCB4, PLCD1, PLD6, PLEKHA2, PLEKHA6, PLEKHA7, PLEKHF1, PLEKHG4B, PLEKHG5, PLEKHH3, PLEKHO1, PLEKHO2, PLIN2, PLK2, PLPP3, PLXNA3, PLXNB1, PLXND1, PMEPA1, PML, PMM1, PMP22, PNMA1, PNMA2, PNPLA8, PNRC1, PODXL, POLR1B, POLR1E, POLR2A, POLR3D, POPDC1, POPDC3, PPARGC1A, PPIF, PPM1H, PPME1, PPP1R13B, PPP1R13L, PPP1R3B, PPP1R3C, PPP2R3A, PPP2R5B, PPP4R4, PPRC1, PPTC7, PRAG1, PRDM8, PRICKLE1, PRKAG2, PRKCD, PRMT2IP, PROSER2, PRPS1, PRR16, PRR5L, PRRG1, PRRG4, PRSS23, PSG5, PSPH, PTGIS, PTGS2, PTHLH, PTPN13, PTPN14, PTPN3, PTPRJ, PTRH2, PTTG1IP, PUM3, PUS1, PUS7, PUS7L, PVR, PWP2, PWWP2B, PXDC1, PXK, RAB11FIP1, RAB27B, RAB30, RAB31, RAB32, RAB3B, RAB3D, RAB40B, RAC2, RAI14, RALB, RALGDS, RALGPS2, RARG, RASA4, RASAL2, RASGRP1, RBM24, RBM38, RBM43, RBM47, RBM7, RBMS2, RBPJ, RCAN1, RCHY1, RCL1, RDH10, RESF1, RETSAT, RFK, RFLNA, RFLNB, RGMB, RGS14, RGS2, RHOB, RHOBTB1, RHOBTB3, RIC1, RIGI, RIMS2, RIMS3, RIN1, RIN2, RIOK1, RIPK2, RIPK4, RIT1, RNASEL, RND1, RND3, RNF128, RNF144B, RNF145, RNF182, RNF185, RNF19B, RNF41, ROR1, RPL7L1, RRAD, RRAS2, RRP1B, RRP7A, RRS1, RSPH4A, RSRP1, RTN2, RUSC2, RWDD3, S1PR1, SALL2, SAMD1, SAMD11, SAMD4A, SAMD9, SAMD9L, SASH1, SAT1, SAV1, SCARF2, SCG5, SCN1B, SDC2, SDE2, SEC14L1, SEC14L2, SEC14L6, SEC16B, SECISBP2L, SECTM1, SELENOI, SEMA3C, SEMA3F, SEMA4B, SEMA7A, SERPINA1, SERPINB9, SERPINE1, SERTAD1, SERTAD2, SERTAD3, SERTAD4, SESN1, SESN2, SESTD1, SFN, SFR1, SFXN2, SGK1, SGK2, SH2B2, SH2D4A, SH2D5, SH3BP1, SH3BP4, SH3BP5L, SH3KBP1, SH3PXD2B, SH3RF1, SH3TC1, SHF, SHISA2, SHISA9, SHOX2, SHROOM3, SHROOM4, SINHCAF, SIPA1L2, SIPA1L3, SIRT1, SLC10A3, SLC12A7, SLC16A7, SLC19A2, SLC1A3, SLC1A4, SLC20A2, SLC25A19, SLC25A25, SLC25A29, SLC25A32, SLC25A33, SLC25A36, SLC26A2, SLC29A1, SLC2A3, SLC37A2, SLC37A3, SLC39A10, SLC41A1, SLC41A2, SLC43A2, SLC4A7, SLC7A1, SLC7A11, SLC7A14, SLC7A5, SLC7A6, SLC7A7, SLC8A1, SLC9A1, SLCO4A1, SLFN12, SLFN5, SLITRK3, SLTM, SLX9, SMAD3, SMAD9, SMG6, SMIM43, SMOX, SMURF2, SNAI1, SNAI2, SNAPC1, SNPH, SNX18, SOCS1, SOCS5, SOX13, SOX17, SOX4, SP6, SPAG1, SPDL1, SPEF2, SPEG, SPINT1, SPOCD1, SPP1, SPRED3, SPRY2, SPSB1, SPTLC2, SQSTM1, SRC, SRFBP1, SRGAP2, SSBP3, SSC5D, SSH1, SSR3, ST3GAL1, ST3GAL5, ST6GAL2, ST6GALNAC5, STAMBPL1, STARD10, STARD13, STARD8, STAT1, STC2, STK10, STK38L, STRIP2, STX11, STX1A, STYK1, SUFU, SURF6, SUV39H2, SV2A, SYBU, SYDE1, SYDE2, SYNM, SYT12, SYT15, SYTL1, SYTL3, TACC2, TAF4B, TANC1, TBC1D12, TBC1D2, TBKBP1, TBL1X, TBX15, TBXA2R, TCEAL7, TCF7, TCF7L2, TDG, TEAD1, TEAD4, TEF, TENM2, TENT5A, TENT5B, TEP1, TERT, TET3, TEX30, TFAP4, TFEB, TFPI2, TGFB2, TGFBI, TGFBRAP1, TGM1, THRA, THRB, TIAM2, TIGD5, TINAGL1, TLE1, TLE4, TLR1, TLR2, TLR3, TM4SF1, TMEM129, TMEM139, TMEM163, TMEM169, TMEM170B, TMEM171, TMEM178B, TMEM184A, TMEM201, TMEM37, TMEM44, TMEM45A, TMEM51, TMT1B, TNC, TNF, TNFAIP1, TNFAIP2, TNFAIP8, TNFRSF10A, TNFRSF11A, TNFRSF11B, TNFRSF1A, TNFRSF21, TNFRSF9, TNFSF10, TNIK, TNIP3, TNK2, TNRC18, TNRC6B, TNS1, TNS3, TOB1, TOX, TP53INP1, TP53INP2, TPST1, TRAF1, TRAF3IP2, TRAM1, TRAM2, TRANK1, TRERF1, TRIB1, TRIB3, TRIM16, TRIM21, TRIM24, TRIM3, TRIM36, TRIM45, TRIM47, TRIO, TRMT10C, TRMT61A, TRNP1, TRPC4, TRPS1, TRUB1, TSC22D2, TSC22D3, TSPAN33, TSPYL2, TSPYL4, TSR1, TTC39A, TTLL12, TUBB3, TUFT1, TXLNG, UAP1, UAP1L1, UBA7, UBALD2, UBASH3B, UBE4B, UBL3, UBTD1, UCN2, UCP2, UGCG, UGT1A1, ULK1, UPP1, URB2, USP25, USP36, USP43, UTP15, UTP25, VANGL2, VASN, VCAM1, VDR, VEGFA, VEGFC, VGLL3, VHL, VLDLR, VSTM1, VSTM4, VWA1, VXN, WBP1L, WDR3, WDR36, WDR4, WDR43, WDR47, WDR74, WDR75, WDR91, WEE1, WIPF1, WNT2B, WNT3, WNT5A, WNT5B, WSB1, WTIP, WWC1, WWC2, WWC3, WWTR1, XAF1, XKR8, YDJC, YOD1, YPEL5, YRDC, YTHDC1, YWHAG, ZBED2, ZBED5, ZBTB18, ZBTB42, ZBTB44, ZBTB7B, ZC3HAV1, ZCCHC2, ZCCHC24, ZDHHC17, ZDHHC7, ZFHX4, ZFP36L2, ZFPM1, ZFTA, ZFYVE1, ZHX3, ZKSCAN3, ZMIZ1, ZNF106, ZNF121, ZNF165, ZNF217, ZNF23, ZNF239, ZNF251, ZNF365, ZNF395, ZNF430, ZNF436, ZNF469, ZNF485, ZNF503, ZNF569, ZNF579, ZNF586, ZNF608, ZNF618, ZNF697, ZNF703, ZNF710, ZNF714, ZNF836, ZNF846, ZNF85, ZNHIT6, ZNRF1
